Paper: PMC12188069
Gene lists read by software from the paper's tables and supplementary files (Rummagene). Names were converted to human gene symbols, whatever the organism studied; row order is not kept.

Column: sj-docx-1-cll-10.1177_09636897251348406.docx-0-ASXL1
Genes (8): BCOR, BCORL1, CALR, CBL, CSF3R, DNMT3A, ETV6, EZH2

Column: sj-docx-1-cll-10.1177_09636897251348406.docx-0-IDH1
Genes (8): IDH2, JAK2, KRAS, MPL, NRAS, PIGA, RUNX1, SETBP1

Column: sj-docx-1-cll-10.1177_09636897251348406.docx-0-SF3B1
Genes (6): SH2B3, SRSF2, TET2, TP53, U2AF1, ZRSR2

Column: sj-docx-1-cll-10.1177_09636897251348406.docx-1-ABL1
Genes (15): ARID1A, ARID1B, ASXL1, ASXL2, ATRX, BCOR, BCORL1, BRAF, CALR, CBL, CCND1, CCND2, CDKN2A, CEBPA, COL12A1

Column: sj-docx-1-cll-10.1177_09636897251348406.docx-1-CREBBP
Genes (15): BRINP3, CROCC, CSF3R, CSMD1, CTCF, CUX1, DDX11, DDX41, DIS3, DNMT3A, DOT1L, EP300, EPPK1, ETV6, EZH2

Column: sj-docx-1-cll-10.1177_09636897251348406.docx-1-FBXW7
Genes (15): FLT3, GATA1, GATA2, GNAS, HRAS, IDH1, IDH2, IKZF1, JAK1, JAK2, JAK3, KDM5A, KDM6A, KIT, KMT2A

Column: sj-docx-1-cll-10.1177_09636897251348406.docx-1-KRAS
Genes (14): MECOM, MPL, MUC16, MYC, MYD88, NCOR1, NCOR2, NF1, NOTCH1, NOTCH2, NRAS, PBRM1, PDGFRA, PHF6

Column: sj-docx-1-cll-10.1177_09636897251348406.docx-1-PIGA
Genes (15): PML, PRPF40B, PTEN, PTPN11, PTPRT, RAD21, RARA, RB1, ROBO1, ROBO2, RUNX1, SETBP1, SF1, SF3A1, SF3B1

Column: sj-docx-1-cll-10.1177_09636897251348406.docx-1-SH2B3_LNK
Genes (15): SMARCA2, SMC1A, SMC3, SMN1, SRSF2, STAG2, STAT3, TET2, TP53, TTN, TYK2, U2AF1, WAC, WT1, ZRSR2

Column: sj-docx-1-cll-10.1177_09636897251348406.docx-2-CEBPA
Genes (14): ATM, BCL2, CDA, DIS3, ETNK1, FBXW7, GATA1, GSTM1, IDH2, JAK2, MDM2, NTRK1, STAG2, TERT

Column: sj-docx-1-cll-10.1177_09636897251348406.docx-2-NPM1
Genes (15): ABCB1, BCOR, BCORL1, BRAF, CDKN2A, CREBBP, DNAH9, GATA3, GSTP1, KMT2A, MEF2B, NTRK2, PIGA, SETBP1, SMC3

Column: sj-docx-1-cll-10.1177_09636897251348406.docx-2-FLT3-ITD
Genes (13): ABCC3, BIRC3, CACNA1E, CRLF2, EGFR, ETV6, HRAS, MLH1, PDGFRA, SF3B1, STAT5A, TET2, TPMT

Column: sj-docx-1-cll-10.1177_09636897251348406.docx-2-FLT3
Genes (15): AKT2, BLM, CARD11, CSF1R, ERCC1, HAX1, ID3, IL7R, MPL, MTHFR, PHF6, PIK3CA, RUNX1, SRSF2, STAT5B

Column: sj-docx-1-cll-10.1177_09636897251348406.docx-2-TP53
Genes (15): AKT3, CALR, CBLB, CTLA4, DDX41, ERG, IKZF1, JAK1, KDM6A, KRAS, NF1, NF2, PTEN, SYK, U2AF1

Column: sj-docx-1-cll-10.1177_09636897251348406.docx-2-KIT
Genes (15): ABL1, AMER1, CBLC, CUX1, DKC1, JAK3, KMT2C, NOTCH2, NRAS, PRPF8, PTPN11, RAD21, TCF3, TENT5C, ZRSR2

Column: sj-docx-1-cll-10.1177_09636897251348406.docx-2-DNMT3A
Genes (15): APC, ASXL1, CCND1, CSF3R, CYP2C19, ELANE, EZH2, FAT1, MAP2K4, NQO1, RB1, SETD2, SH2B3, SRP72, TRAF3

Column: sj-docx-1-cll-10.1177_09636897251348406.docx-2-IDH1
Genes (15): ATRX, CBL, CD79B, CYP3A4, EP300, GATA2, GNAS, MAP3K7, MYD88, NOTCH1, NT5C2, SMAD4, STAT3, WT1, XRCC1

Column: sj-docx-1-cll-10.1177_09636897251348406.docx-3-ABL1
Genes (23): AMER1, BLM, CARD11, CDKN2B, CHEK2, CYP3A4, EP300, ERCC1, GATA1, IKZF1, KRAS, MAD2L2, NHP2, NOTCH1, NTRK3, PRPF8, PRPS1, RPL27, RPS26, SF1, SF3B1, TRAF3, ZBTB7A

Column: sj-docx-1-cll-10.1177_09636897251348406.docx-3-ANKRD26
Genes (23): APC, BRAF, CBLB, CEBPA, CREBBP, EPCAM, ERCC4, GATA2, IL7R, MAP2K4, MBD4, NOP10, NPM1, PALB2, PTEN, PTPN11, RPL31, RPS27, SH2B3, SLX4, TERT, TSR2, ZRSR2

Column: sj-docx-1-cll-10.1177_09636897251348406.docx-3-ASXL1
Genes (22): ABCB1, BRCA1, CBLC, CRLF2, CSF3R, DNAH9, ERG, ETNK1, GATA3, JAK1, MAP3K7, MLH1, NOTCH2, NRAS, PARN, RAD21, RAD51, RPL35A, RPS28, SMAD4, SMC1A, TET2

Column: sj-docx-1-cll-10.1177_09636897251348406.docx-3-ASXL2
Genes (23): ABCC3, ATRX, BRCA2, CCND1, CSF1R, DDX41, DNAJC21, ETV6, JAK2, MDM2, MPL, NQO1, PAX5, PDGFRA, RAD51C, RB1, RPL5, RPS29, SMC3, STAT5A, TENT5C, TP53, USB1

Column: sj-docx-1-cll-10.1177_09636897251348406.docx-3-ATG2B
Genes (24): ABL2, BCL2, CALR, CD33, CTC1, DHX15, EBF1, EZH2, FANCA, GSKIP, JAK3, MEF2B, MSH2, NSD2, PDGFRB, PHF6, RPL11, RPS10, RPS7, RUNX1, SRP72, STAT5B, TPMT, WRAP53

Column: sj-docx-1-cll-10.1177_09636897251348406.docx-3-ATM
Genes (24): ACD, BCORL1, CBL, CD79B, CTLA4, DKC1, EFL1, FANCB, FBXW7, HAX1, KDM6A, MSH6, MTHFR, NT5C2, PIGA, PIGT, RPL15, RPS17, RTEL1, SAMD9, SRSF2, SYK, TYK2, XRCC1

Column: sj-docx-1-cll-10.1177_09636897251348406.docx-3-BCOR
Genes (23): AKT2, CDA, CDKN1A, CUX1, DNMT3A, EGFR, FANCC, FAT1, FLT3, IDH1, KIT, MYD88, NTRK1, PIK3CA, PMS2, RPL23, RPS19, SAMD9L, SBDS, STAG2, TCF3, U2AF1, XRCC2

Column: sj-docx-1-cll-10.1177_09636897251348406.docx-3-BIRC3
Genes (21): AKT3, CACNA1E, CDKN2A, CEBPE, ELANE, EPOR, FANCD2, FGFR1, IDH2, KMT2A, NF1, NTRK2, POT1, PPM1D, RPL26, RPS24, SETBP1, SETD2, STAT3, TINF2, WT1
